Paper: PMC12804511
Source: Rummagene, which extracts columns of genes from supplementary tables. Genes are given as human symbols even where the study used another organism, and not in the table's order.

Column: 12672_2025_Article_4257.nxml-Table_1-ORC_subunits
Genes (6): ORC3, ORC5, ORC2, ORC1, ORC6, ORC4
